Gene lists read by software from the paper's tables and supplementary files (Rummagene). Names were converted to human gene symbols, whatever the organism studied; row order is not kept.

Genes (670): AAMP ABCC5 ABHD11 ABHD5 ABI1 ABR ACER3 ACOT7 ACP4 ACSS2 ACTB ACTR3 ADA2 ADAM9 ADAP2 ADORA3 AEBP2 AGPAT4 AIF1 AKAP11 AKR1A1 AKT3 ALCAM ANKRD13A ANKRD37 ANKRD44 ANPEP ANXA5 AP1AR AP1S3 AP2S1 APH1A APLF APOBEC3B APPL1 AQP11 AREG ARF6 ARFGEF2 ARHGAP1 ARHGAP17 ARHGAP18 ARHGAP22 ARHGAP31 ARHGDIA ARID4A ARL2 ARL4C ARL5B ARL8A ARL8B ARMC10 ARPC1B ARPC2 ARPC3 ARPC4 ARPC5 ARRB1 ASAP1 ASRGL1 ATF5 ATG3 ATP10D ATP1A1 ATP2B1 ATP5F1C ATP5MC1 ATP5MC2 ATP5PB ATP5PF ATP6AP1 ATP6V0A2 ATP6V0B ATP6V1A ATP9A AZIN1 B4GALT6 BAIAP2 BATF3 BAZ1A BBX BCAP31 BCL2A1 BCL2L14 BCL6 BIRC3 BIRC6 BLOC1S1 BLOC1S2 BPNT1 C1orf21 C1orf54 C8orf34 C9orf72 CACUL1 CADM1 CAMK2D CAMK2G CAPZB CARM1 CASP1 CBFB CCDC6 CCDC88A CCNG1 CCT4 CD2AP CD34 CD36 CD40 CD5 CD86 CDADC1 CDC42SE2 CDK19 CDK2AP1 CDK2AP2 CDKN1A CDV3 CFL1 CHCHD5 CHP1 CHRNB1 CIART CIB1 CIITA CKB CKS2 CLEC7A CLIC2 CLNK CMTM7 CNDP2 CNFN CNOT9 COMMD10 COMMD6 COPG2 COX20 COX5A COX7C COXFA4L3 CPNE3 CRIM1 CSGALNACT2 CSK CSNK1G3 CST3 CTDSP2 CTRC CTSH CTTNBP2 CUEDC2 CUX1 CXCR3 CYBC1 CYP2S1 DAPP1 DBI DBNL DCAF7 DCXR DDX6 DEGS1 DENND1B DENND4A DNASE1L3 DNTTIP2 DOCK10 DOP1B DPP4 DPYSL2 DR1 DTNBP1 DUSP10 DUSP5 DUT DYNC1I1 EBI3 EBNA1BP2 ECHS1 ECM1 EDEM1 EEIG2 EFR3A EGLN3 EHF EIF1AX EIF2B1 EIF3I EIF3M ELOVL5 EMILIN2 ENOPH1 ENTPD1 ENTPD4 EPAS1 EPS8 ERI1 ERI3 ESD ETV3 ETV6 EVI2B EVL EXOC2 F11R FAM204A FASN FBL FCHSD2 FCRLA FERMT3 FGD2 FGL2 FLT3 FMNL2 FMNL3 FNBP1 FNBP1L FNIP2 FPGS FUNDC2 FZD5 G3BP2 GABARAPL2 GALK1 GALNT1 GALNT2 GALNT7 GANAB GAPDH GATM GCA GCSAM GDI2 GGA2 GM2A GMDS GNA13 GNA15 GNAI1 GNAI2 GNAQ GNB2 GNB4 GPR137B GPR157 GPR183 GPSM3 GPX1 GRK3 GRN GTF2E2 GTF2H3 GUSB H2AZ2 HADH HAVCR2 HBEGF HCLS1 HDIP1 HELB HINT1 HINT3 HIPK3 HLA-DOB HLA-DRA HMGN1 HS3ST1 HSPA8 HSPH1 HYPK ICAM1 ICAM2 ID2 IDH1 IDH2 IFI30 ILF2 INPP4A INPP5D INSIG1 INTS3 IRAK2 IRAK3 IRF2BP2 IRF5 IRF8 ISOC1 ITGAE ITGB7 ITPR2 ITSN2 JAML JAZF1 KCNA3 KCNT1 KIAA0930 KIAA1191 KIF5B KLF4 KPNA4 KYNU LAMTOR2 LAMTOR5 LAP3 LDLRAD3 LEMD3 LGALS1 LIMD1 LITAF LLPH LRRFIP2 LRRK1 LRRK2 LSM8 LY75 LY86 LY96 LYN M6PR MACROH2A1 MAFF MAMDC4 MAN1A1 MAN2B1 MAP2K1 MAPK9 MAPRE1 MAT2B MCMBP MDK ME1 MFHAS1 MFNG MFSD12 MGMT MIDEAS MIF MOB3C MPC2 MRPL20 MRPL34 MRPL44 MRPL57 MT-CYB MT-ND3 MTCH1 MTMR4 MYO1F MYOF NAAA NAGA NAMPT NAV1 NAXE NCF4 NCKAP1L NCOA7 NDRG4 NDUFA13 NDUFB10 NDUFB4 NDUFB6 NDUFC2 NEBL NEDD4L NEDD8 NF1 NFKBID NFKBIE NIBAN1 NME2 NMT1 NR4A1 NR4A2 NRROS NSMAF NT5DC1 OAZ1 OGFRL1 OPA1 ORMDL2 OSBPL9 OSTC P2RY6 P2RY8 P4HA1 PAFAH1B3 PAK1 PARM1 PCBP2 PDE4B PEA15 PECAM1 PHF6 PIEZO1 PIK3CB PIK3CG PIKFYVE PIM3 PIP4K2A PIP5K1C PITPNA PKIB PLAAT3 PLBD1 PLCB2 PLD4 PLEK PLEKHA2 PLEKHO1 PLP2 PLPP1 PMAIP1 POLB POLR1F PPA1 PPIP5K2 PPM1J PPP1CB PPP1R14B PPT1 PRCP PRDX2 PRKAR1A PRKCB PRR13 PSAP PSMB1 PSMB10 PSMB8 PSMB9 PSMD8 PSME1 PSME2 PSMG4 PTP4A1 PTPN18 PTPRE PYCARD RAB10 RAB11A RAB1B RAB22A RAB2A RAB30 RAB32 RAB5A RAB6A RAB7A RAB7B RABEP1 RABGAP1 RAC1 RAC3 RALA RAMP1 RAN RANBP2 RAPGEF1 RASGEF1B RASSF2 RASSF4 RBM12B RBPJ RC3H2 RCOR1 REEP5 REL RFTN1 RFX5 RGCC RGS10 RGS19 RGS2 RHOA RHOB RNF181 RNF216 RNH1 ROMO1 RP2 RPS15 RPS27A RPS6KA3 RPS6KA4 RPS6KA5 RRAGC RUBCNL RUNX1 RUVBL1 S100A10 S100A11 S100A6 S1PR2 SAMTOR SCAMP1 SCARB1 SCIMP SEC61A1 SEC61B SEC61G SELENOH SELENOI SEMA4A SEMA4D SEPTIN9 SERP1 SERPINB6 SERPINB9 SERPINE1 SERPING1 SGK1 SGPP1 SH2B3 SH3BGRL3 SH3GLB1 SH3GLB2 SHTN1 SIAH1 SINHCAF SKIL SLAMF7 SLAMF8 SLC25A17 SLC25A24 SLC25A3 SLC25A5 SLC25A6 SLC44A1 SLC46A3 SLC4A7 SLC5A10 SLC66A3 SLC71A1 SLC71A2 SLC8B1 SLCO4C1 SMC6 SMDT1 SNAP23 SNAP29 SNAPC1 SNX15 SNX17 SNX22 SNX3 SNX6 SNX8 SP110 SPCS1 SPCS3 SPECC1 SPG21 SPI1 SPINT2 SPOP SPTLC2 SQLE SRC SREBF2 SRI SRP19 SRPRA SRPRB SSR1 SSR4 ST8SIA4 STARD3NL STYX SUPT4H1 TAMALIN TAP1 TAPT1 TBC1D8 TBC1D9 TENT5C TEX30 TGFB1 TGFBI TGFBR1 THEMIS2 THOC7 THYN1 TIFAB TIMP1 TIPARP TLN1 TM2D2 TM4SF5 TM9SF3 TMA7 TMED10 TMED5 TMED8 TMEM109 TMEM243 TMEM35B TMEM40 TMEM47 TMEM50A TMSB10 TMSB4X TMX3 TMX4 TNFAIP3 TNFAIP8 TOX TPD52 TPM3 TPM4 TRABD TRADD TRAPPC8 TRERF1 TRIM24 TRIO TSPAN13 TSPAN33 TTLL12 TTLL7 TWF2 TXNDC17 TYROBP U2SURP UBASH3B UBC UCK2 UNC119 UNC93B1 UPK3A UQCC5 USP6NL UVRAG VAC14 VASH1 VBP1 VCAM1 VCP VDAC1 VIM VMP1 VPS13C VPS28 VPS35 VRK2 WARS1 WDR1 WEE1 WIPF1 XCR1 XIRP2 YBX1 YKT6 YWHAB YWHAH ZBTB10 ZBTB22 ZC3H12C ZFP36 ZMIZ1 ZNF366 ZNF385A ZNF652 ZNF710 ZNF800 ZNRF2 ZYX
Column: ADVS-11-2403095-s017.xlsb-cDC1_DEGs-gene

Genes (1097): AASDHPPT ABCF1 ABHD17B ACADM ACIN1 ACTB ACTR3 ACYP1 ADD3 ADGRG1 ADI1 ADNP ADSS2 AGFG2 AGO2 AGPS AHCY AHSA1 AIMP1 AIP AKAP8 AKAP9 AKT1 ALDH16A1 ALYREF AMZ2 ANP32E ANXA6 AP1M1 AP1S1 AP1S2 AP3S1 APBB1IP API5 ARAP2 ARF6 ARFIP1 ARHGAP26 ARHGAP30 ARHGAP5 ARHGDIA ARHGDIB ARHGEF3 ARID4A ARL6IP1 ARMC1 ARPC2 ARPC5L ARRDC3 ASF1B ASPM ATAD2 ATAD5 ATF1 ATF7IP ATL3 ATP2A3 ATP2B1 ATP5F1A ATP5F1C ATP5F1D ATP5MC2 ATP5MC3 ATP5MG ATP5MK ATP5PF ATP5PO ATRX ATXN2L ATXN7L1 AURKA AURKB BANF1 BAZ1B BBS7 BCCIP BCL10 BCL7C BCLAF1 BDP1 BID BIN1 BIRC5 BOD1L1 BRD7 BRD8 BRIX1 BTF3L4 BUB1 BUB1B BUB3 BUD31 BZW1 C11orf58 C1orf35 C5orf24 CAB39L CACYBP CALCOCO2 CALM1 CALM3 CAMKK2 CAP1 CAPN2 CAPNS1 CAPRIN1 CAPZA1 CAPZB CARNMT1 CASC3 CAVIN3 CBFB CBX3 CBX5 CCAR1 CCDC167 CCDC25 CCDC34 CCDC59 CCDC85B CCL5 CCNB1 CCNB2 CCP110 CCSAP CCT3 CCT4 CCT5 CCT7 CCT8 CD2 CD226 CD244 CD38 CD3D CD8A CDC20 CDC25B CDC27 CDC34 CDC37 CDC42 CDC42EP3 CDC42SE1 CDC45 CDC5L CDCA3 CDCA4 CDCA5 CDCA7L CDCA8 CDK1 CDK19 CDK2 CDK2AP1 CDK4 CDKN2AIP CDKN2C CDKN3 CEMIP2 CENPA CENPC CENPE CENPF CENPH CENPM CENPN CENPS CENPU CEP170 CEP192 CEP295 CEP44 CEP55 CEP57 CEP78 CERS2 CFL1 CHCHD3 CHD4 CHORDC1 CHRAC1 CHST7 CHTOP CIB1 CIP2A CIT CITED2 CKAP2 CKAP5 CKS2 CLIC1 CLSPN CMC2 CNBP CNIH1 CNOT7 CNOT9 COPB1 COPS4 COPS8 CORO1A CORO1C COX20 COX5A COX5B COX6A1 COX7A2 COX8A CPNE2 CPPED1 CRIP1 CS CSE1L CSK CST7 CSTF2T CTBP1 CTCF CTDSPL2 CTRC CTSW CUL1 CWC15 CX3CR1 CXXC1 CXXC5 CYC1 CYFIP2 CYTIP DAPK2 DAZAP1 DBF4 DBI DCP2 DDX23 DDX24 DDX27 DDX39A DDX39B DDX42 DDX46 DDX6 DEK DENND3 DENR DEPDC1 DEPDC1B DERA DHFR DHX15 DHX36 DHX9 DIAPH1 DIAPH3 DKC1 DLGAP5 DNAAF2 DNAJC8 DNAJC9 DNMT1 DOCK10 DOCK2 DPYSL2 DSCC1 DTYMK DUSP6 DUT DYNLL2 DYNLT1 DYNLT3 E2F8 EAPP ECT2 EEF1D EIF1AX EIF2S2 EIF3A EIF3E EIF3I EIF3J EIF3M EIF4A2 EIF4A3 EIF4E EIF4EBP2 EIF4H EIF5B ELAVL1 ELOB ELOF1 EMP1 EMP3 ENO1 ENPP4 ENY2 ERH ESYT1 ETFA ETFDH ETS1 EXOC3L2 EXOSC8 EZH2 EZR FAM185A FAM53B FAM76A FAM76B FAM89B FANCI FASLG FAXC FBXO34 FBXO5 FBXW7 FER FGL2 FIBP FKBP3 FKBP4 FLAD1 FLNA FMNL1 FSCN1 FUBP1 FUS FXR1 G2E3 G3BP1 GAS7 GBP1 GBP2 GCHFR GFER GFI1 GFM1 GGCT GINS1 GINS2 GLCCI1 GLRX3 GMNN GMPS GNAS GNLY GNPNAT1 GPN3 GPR171 GPR174 GPR18 GPR37 GRK6 GSPT1 GTF2B GZMH H1-0 H1-3 H1-4 H2AC20 H2AZ1 H2AZ2 H2BC21 H3-3A HACD4 HAT1 HAUS6 HDAC1 HDAC2 HDGF HDGFL3 HELLS HERPUD2 HINT1 HK1 HLTF HMCES HMGB1 HMGB2 HMGB3 HMGN1 HMGN2 HMGN3 HMGN4 HMGN5 HMGXB4 HMMR HNRNPA0 HNRNPA1 HNRNPA2B1 HNRNPAB HNRNPD HNRNPDL HNRNPH1 HNRNPH3 HNRNPK HNRNPL HNRNPM HNRNPR HNRNPU HNRNPUL1 HOPX HP1BP3 HPCAL1 HPF1 HPRT1 HSP90AA1 HSP90AB1 HSPA14 HSPA4 HSPD1 HSPE1 HUWE1 HYPK IGF2BP2 IK IKZF1 IKZF3 IL12RB2 IL4R ILF2 ILF3 ILK IMMP2L IMMT IMP4 INCENP ING2 INPP5D IPO5 IPO7 IQGAP2 IRAK3 ISCU ITGA4 ITGAL ITGB1 ITGB2 ITM2C IVD IWS1 JAK1 JPT1 KAT6B KBTBD2 KCNAB2 KCNAB3 KDSR KGD4 KHDRBS1 KHSRP KIF11 KIF15 KIF20A KIF20B KIF22 KIF23 KIF2A KIF2C KIF4A KIFC1 KLF2 KLHL8 KLRC1 KLRK1 KMT5A KNL1 KPNA2 KPNA3 KPNB1 KRT10 LANCL2 LARS1 LAT2 LBR LCK LCP1 LEO1 LIMD2 LMNB1 LNPK LPCAT2 LPXN LRRC42 LRRC8C LRRFIP1 LSM2 LSM4 LSM5 LSM6 LSM7 LSM8 LUC7L2 LUC7L3 LY6D LYAR MAD2L1 MAD2L2 MAGOH MAGOHB MAK16 MANF MAP2K2 MAP7D1 MAPRE1 MAPRE2 MATK MAZ MBNL1 MCM3 MCM4 MCM5 MCM6 MCM7 MCUR1 MDH1 MEAF6 MED12L MED30 MEF2A MELK MFAP1 MIEN1 MIER1 MIS18BP1 MKI67 MND1 MOB4 MORF4L1 MPHOSPH8 MPHOSPH9 MRPL11 MRPL13 MRPL20 MRPL22 MRPL55 MRPL58 MRPS24 MRPS25 MSH2 MSH6 MSN MTA2 MTHFD1 MXD3 MYADM MYBL2 MYO1G MYO5A MZT1 N4BP1 NAA40 NAA50 NANS NAP1L1 NAP1L4 NARS1 NASP NCALD NCAPD2 NCAPD3 NCAPG NCAPG2 NCAPH NCBP1 NCBP2 NDC80 NDUFA1 NDUFA2 NDUFA5 NDUFAB1 NDUFB11 NDUFB5 NDUFB7 NDUFC2 NDUFS2 NDUFS6 NDUFV1 NDUFV2 NEDD1 NEDD8 NEDD9 NEK2 NEK9 NET1 NFYB NFYC NHERF1 NIFK NKG7 NME1 NMT1 NNT NOL7 NOLC1 NONO NOP56 NOP58 NPM1 NRF1 NSD2 NT5C NUCKS1 NUCLEOLIN NUDC NUDT1 NUDT21 NUF2 NUP210 NUP50 NUP58 NUSAP1 NUTF2 NXT1 NXT2 ODF2 ORC6 OSBPL3 OSBPL8 PABPN1 PAFAH1B1 PAFAH1B2 PARK7 PARP1 PBK PBRM1 PCBP1 PCBP2 PCLAF PCM1 PCNA PDAP1 PDCD10 PDCD5 PDE4D PDGFA PDLIM7 PDS5A PDS5B PEDS1 PELP1 PFDN2 PFKP PFN1 PGAM5 PHAX PHF21A PHF3 PHF5A PHIP PIK3R1 PIM1 PIN1 PITHD1 PITPNB PLBD1 PLK1 PLK4 PLSCR3 PNN PNRC2 POC1A POLA1 POLD3 POLE4 POLR1H POLR2E POLR2F POLR2G POLR2I POP7 PPIA PPID PPIG PPIH PPM1A PPM1D PPM1G PPP1CA PPP1CB PPP1CC PPP1R12A PPP1R18 PPP1R35 PPP1R8 PPP2R5A PPP3CB PPP4R3A PPP5C PPP6C PRDM1 PRDX1 PRDX3 PRF1 PRIM1 PRKACA PRKACB PRKAR1A PRKAR2B PRKCH PRP4K PRPF19 PRPF40A PRPS1 PRR11 PRR5 PRRC2C PSIP1 PSMA3 PSMA4 PSMA5 PSMA7 PSMB1 PSMB2 PSMB4 PSMB7 PSMB8 PSMB9 PSMC3 PSMC6 PSMD1 PSMD11 PSMD12 PSMD13 PSMD14 PSMD7 PSMD8 PSME2 PSMG4 PTBP1 PTBP3 PTGER3 PTGER4 PTMA PTP4A2 PTPN1 PTPN12 PTPN2 PTPN22 PTPN4 PTPRC PTPRCAP PTPRE PTTG1 PUF60 PUM2 PYGL QRICH1 RAC2 RACGAP1 RACK1 RAD21 RAD51AP1 RALBP1 RALY RAN RANBP1 RAP1B RAP2A RASA3 RASAL3 RASSF1 RBBP7 RBL1 RBM14 RBM15 RBM25 RBM3 RBM38 RBM39 RBM42 RBM8A RBPMS RCAN3 RCC2 RCHY1 RDX RER1 REX1BD RFC1 RFC2 RFC3 RFC4 RGS19 RHNO1 RHOF RHOH RIF1 RNASEH2B RNASEH2C RNF115 RNF125 RNF4 RNF7 RNGTT RNPS1 RORA RP9 RPA2 RPA3 RPL10A RPL21 RPL22L1 RPL3 RPL5 RPL7 RPL7L1 RPLP2 RPS12 RPS13 RPS16 RPS17 RPS18 RPS2 RPS4X RPS5 RPS9 RPSA RRAGA RRM1 RRM2 RSBN1L RSL1D1 RSL24D1 RSRC1 RSRC2 RSRP1 RTF1 RUMY1 RUNX3 RWDD1 S100A1 S100A10 S100A4 S100A6 S1PR5 SACM1L SAE1 SAFB SAMD3 SAP30 SARS1 SASH3 SASS6 SCAF11 SCAND1 SCG5 SEC11A SELENOW SEMA4D SEMA6D SEPTIN1 SEPTIN11 SEPTIN6 SEPTIN7 SERBP1 SERPINB6 SERPINB9 SERPINI1 SERTAD1 SERTAD3 SESN3 SETD2 SF3A1 SF3A3 SF3B2 SF3B3 SF3B4 SFPQ SGO1 SGO2 SH2D2A SH3BGRL3 SHCBP1 SIAH1 SIVA1 SKA1 SKA2 SKP1 SLC20A1 SLC25A6 SLF1 SLK SLTM SLU7 SMARCA2 SMARCB1 SMARCC1 SMARCC2 SMC1A SMC2 SMC3 SMC4 SMC6 SMCHD1 SMIM7 SMPD1 SNRK SNRNP200 SNRNP40 SNRNP48 SNRPA1 SNRPB SNRPC SNRPD1 SNRPE SNRPF SNRPG SNRPN SNTB1 SNU13 SNW1 SON SORT1 SPC24 SPC25 SPCS3 SPRY2 SPTAN1 SRP68 SRP72 SRPK1 SRRM1 SRRM2 SRRT SRSF1 SRSF10 SRSF11 SRSF2 SRSF3 SRSF4 SRSF6 SRSF7 SSB SSBP4 SSNA1 SSR4 SSRP1 ST3GAL5 ST6GALNAC4 STAG1 STAG2 STK17B STK38 STK39 STMN1 STMN3 STPG4 STRAP SUCLG2 SUGT1 SUMO1 SUMO2 SUN2 SUPT16H SUPT3H SUZ12 SYF2 SYNCRIP SYNE2 SYTL2 SYTL3 TACC3 TAF11 TAF15 TAF1D TAF7 TANGO2 TBCA TBX21 TCEA1 TCERG1 TCF19 TCP1 TDG TERF1 TES TESC TESK2 TFAM TFDP1 TGIF2-RAB5IF THOC2 THRAP3 THUMPD1 TIAL1 TIMM23 TIMM50 TIPRL TK1 TLK1 TLNRD1 TMED10 TMED4 TMEM107 TMEM109 TMEM129 TMEM160 TMEM263 TMEM71 TMOD3 TMPO TMSB10 TMSB15B TMX1 TNIK TOP2A TOPBP1 TOX TPI1 TPM3 TPR TPX2 TRAF3IP3 TRAT1 TRIB2 TRIM28 TRIOBP TRIP13 TRIR TRMT112 TSC22D3 TSN TTC1 TTF2 TTK TUBA1B TUBA4A TUBB TUBB4B TUBB6 TUBG1 TXN TXNDC9 TXNL4A U2SURP UBAC2 UBALD2 UBE2C UBE2K UBE2M UBE2S UBE2T UBE2V1 UCHL5 UCP2 UHRF1 UHRF2 UNC119 UNG UPF1 UQCRC1 UQCRC2 UQCRFS1 UQCRQ USP1 USP10 USP39 USP47 UTP11 UTRN UXT VAMP5 VBP1 VCL VCP VDAC2 VPS36 VRK1 WDR1 WDR5 WDR82 WIPF1 XCL1 XPO1 XRN1 XRN2 YBX1 YEATS4 YTHDC1 YTHDF2 YWHAB YWHAQ YWHAZ YY1 ZBTB35 ZC3H7A ZCCHC8 ZEB2 ZFP36L2 ZNF22 ZNF367 ZNF683 ZNRF2 ZRANB2 ZWILCH ZWINT
Column: ADVS-11-2403095-s017.xlsb-Cycling_NKT_cells_DEGs-gene

Genes (1195): ABCF1 ABLIM1 ABTB3 ACADM ACOT7 ACTB ACTL6A ACTR3 ADD3 ADSL ADSS2 AGPS AHCY AHSA1 AIMP1 AK3 ALYREF ANAPC15 ANP32E ANXA2 ANXA6 AP1M1 AP1S1 AP3S1 APOBEC3B APRT AQP3 ARF6 ARFGAP3 ARHGAP30 ARHGDIA ARHGDIB ARL6IP1 ARPC2 ARPC3 ARPC4 ARPC5L ASF1B ASPM ATAD2 ATAD5 ATL3 ATP2A2 ATP5F1A ATP5F1C ATP5F1D ATP5MC1 ATP5MC2 ATP5MC3 ATP5ME ATP5MG ATP5MK ATP5PB ATP5PF ATP5PO AURKA AURKAIP1 AURKB B3GNT2 BANF1 BAZ1A BAZ1B BBS7 BCAS4 BCCIP BECN1 BID BIRC5 BLMH BLOC1S2 BMS1 BRCA1 BRD7 BRI3BP BRIX1 BRMS1 BTF3 BUB1 BUB1B BUB3 BUD23 BUD31 BZW1 BZW2 C11orf58 C1QBP C9orf78 CACYBP CALM1 CALM3 CAMK4 CAP1 CAPG CAPN2 CAPRIN1 CAPZA1 CAPZB CARNMT1 CBFB CBX1 CBX3 CBX5 CCAR1 CCDC167 CCDC25 CCDC34 CCDC59 CCNB1 CCNB2 CCNE2 CCNF CCR2 CCR5 CCR7 CCSAP CCT3 CCT4 CCT5 CCT7 CCT8 CD2 CD247 CD28 CD38 CD3E CD40LG CD5 CD6 CD8A CDC123 CDC20 CDC25B CDC27 CDC42 CDC45 CDC5L CDC6 CDCA3 CDCA4 CDCA5 CDCA7 CDCA7L CDCA8 CDK1 CDK2 CDK2AP1 CDK2AP2 CDK4 CDKN2C CDKN3 CENPA CENPE CENPF CENPH CENPM CENPN CENPS CENPU CEP192 CEP295 CEP44 CEP55 CEP57 CEP78 CFAP298 CFL1 CHAF1A CHCHD1 CHCHD4 CHD4 CHORDC1 CHRAC1 CIB1 CIP2A CIT CKAP2 CKAP5 CKS2 CLIC1 CLINT1 CLNS1A CLSPN CMC2 CMPK1 CNBP CNIH1 CNN2 CNOT7 CNOT9 COPB1 COPB2 COPS2 COPS3 COPS5 COPS8 CORO1A COX17 COX5A COX5B COX6A1 COX7A2 COX7C COX8A CPPED1 CRIP1 CRK CRTAM CS CSE1L CSK CTBP1 CTCF CTSC CWC15 CXCR3 CXXC1 CYB561D2 CYB5B CYC1 CYCS CYP51A1 DAPL1 DBF4 DBI DCUN1D5 DDOST DDX18 DDX21 DDX23 DDX24 DDX27 DDX39A DDX39B DDX46 DDX47 DEK DENR DEPDC1 DEPDC1B DERA DHFR DHX15 DHX9 DIABLO DIAPH3 DIS3 DKC1 DLD DLGAP5 DNAAF2 DNAJA2 DNAJC19 DNAJC2 DNAJC7 DNAJC8 DNAJC9 DNMT1 DNTTIP2 DOCK2 DPM1 DPY30 DRG1 DSCC1 DTL DTYMK DUT DYNC1LI1 DYNLL1 DYNLT1 E2F2 E2F3 E2F8 EBNA1BP2 ECHS1 ECT2 EED EEF1A1 EEF1D EEF1G EEF2 EEIG1 EFTUD2 EIF1AX EIF2S2 EIF3A EIF3B EIF3F EIF3I EIF3J EIF3L EIF3M EIF4A1 EIF4A3 EIF4E EIF4H EIF5B EIF6 ELAVL1 ELOB ELOC EMG1 EML4 EMP3 ENO1 ENY2 EOGT EPRS1 ERH ESYT1 ETFDH ETS1 EVL EWSR1 EXOSC2 EXOSC3 EXOSC8 EZH2 EZR FABP3 FAM185A FAM32A FAM78A FAM89B FANCD2 FANCI FAXC FBL FBXO5 FDPS FH FIBP FKBP3 FKBP4 FKBP5 FLAD1 FLNA FMNL1 FOXO1 FSAF1 FUBP1 FUS FYB1 G2E3 G3BP1 GADD45GIP1 GAPDH GAR1 GATA3 GCHFR GDI2 GFER GFI1 GGCT GID8 GINS1 GINS2 GLIPR2 GLRX3 GMDS GMNN GMPS GNA15 GOT2 GPN3 GPR183 GSPT1 GSR GTF2B GTF2F2 GTSE1 GUK1 GZMH GZMK H1-3 H1-4 H2AC20 H2AZ1 H2AZ2 H3-3A HADHA HARS1 HAT1 HAUS6 HDAC1 HDAC2 HDDC2 HDGF HELLS HIGD1A HIGD2A HINT1 HLTF HMCES HMGB1 HMGB2 HMGB3 HMGN1 HMGN2 HMGN3 HMGN5 HMGXB4 HMMR HNRNPA0 HNRNPA1 HNRNPA2B1 HNRNPAB HNRNPD HNRNPDL HNRNPK HNRNPL HNRNPM HNRNPR HNRNPU HNRNPUL1 HP1BP3 HPF1 HPRT1 HSD17B12 HSP90AA1 HSP90AB1 HSPA14 HSPA4 HSPA8 HSPA9 HSPD1 HSPE1 HYPK ICOS IDE IDH3G IDI1 IGF2BP3 IGFBP2 IK IKZF1 IKZF2 IL7R ILF2 ILF3 ILK IMMT IMP3 IMP4 INCENP ING2 INTS13 IPO5 IQGAP1 IQGAP2 ISCU ITGA4 ITGB7 ITK IVD JMY JPT1 KARS1 KCNAB2 KGD4 KHSRP KIF11 KIF15 KIF20A KIF20B KIF22 KIF23 KIF2A KIF2C KIF4A KIFC1 KLF13 KNL1 KNOP1 KPNA2 KPNA3 KPNB1 KRT10 LARP4 LARS1 LBR LCK LCP1 LEF1 LEPROTL1 LGALS1 LIG1 LIMD2 LMNB1 LPIN1 LPXN LRPPRC LRRCC1 LSM2 LSM4 LSM5 LSM6 LSM7 LSM8 LUC7L2 LUC7L3 LYAR M6PR MAD2L1 MAGOH MAGOHB MAK16 MANF MAP2K2 MAP4K1 MASTL MAZ MBD2 MCM10 MCM2 MCM3 MCM4 MCM5 MCM6 MCM7 MCMBP MCUR1 MDH1 MDH2 ME2 MED30 MELK METAP2 METTL26 MFAP1 MFNG MICOS13 MIF MIS18A MIS18BP1 MKI67 MKKS MND1 MORF4L1 MPHOSPH10 MPHOSPH8 MPHOSPH9 MRPL11 MRPL13 MRPL20 MRPL22 MRPL3 MRPL33 MRPL37 MRPL38 MRPL39 MRPL40 MRPL42 MRPL43 MRPL50 MRPL55 MRPL57 MRPL58 MRPS10 MRPS12 MRPS15 MRPS18C MRPS23 MRPS24 MRPS25 MRPS26 MRPS30 MRPS31 MRPS33 MSH2 MSH6 MSN MT-CYB MT-ND1 MT-ND3 MT-ND4 MTA2 MTDH MTERF3 MTF2 MTFR2 MTHFD1 MTHFD2 MXD3 MYBL2 MYO1G NAA15 NAA50 NAF1 NANS NAP1L1 NAP1L4 NARS1 NASP NAXE NCAPD2 NCAPD3 NCAPG NCAPG2 NCAPH NCAPH2 NCBP1 NCBP2 NDC80 NDFIP2 NDUFA1 NDUFA10 NDUFA11 NDUFA13 NDUFA2 NDUFA5 NDUFA8 NDUFA9 NDUFAB1 NDUFB11 NDUFB2 NDUFB3 NDUFB4 NDUFB5 NDUFB6 NDUFB7 NDUFB8 NDUFB9 NDUFC2 NDUFS1 NDUFS2 NDUFS5 NDUFS6 NDUFV1 NDUFV2 NEDD1 NEDD8 NEK2 NET1 NFATC2 NFKBIB NFYC NHERF1 NIFK NIP7 NME1 NME2 NMT1 NNT NOL7 NOLC1 NONO NOP56 NOP58 NPAT NPM1 NPM3 NRF1 NSD2 NSUN2 NT5C NUBP1 NUCKS1 NUCLEOLIN NUDC NUDT1 NUDT15 NUDT21 NUDT3 NUDT5 NUF2 NUP107 NUP155 NUP160 NUP205 NUP210 NUP37 NUP43 NUP50 NUP54 NUP85 NUP93 NUSAP1 NUTF2 NXT1 ODF2 OLA1 ORC1 ORC6 ORMDL2 OSTC OTUB1 P2RY10 P2RY8 PABPN1 PAK1IP1 PARK7 PARP1 PARPBP PBDC1 PBK PCBP1 PCBP2 PCLAF PCNA PCNP PDAP1 PDCD1 PDCD10 PDCD5 PDE4D PDHB PDS5A PDS5B PFDN2 PFDN4 PFDN6 PFKP PFN1 PGLS PGP PHB1 PHF19 PHF5A PHKG2 PI4K2B PIH1D1 PINX1 PLGRKT PLK1 PLK4 PLP2 PLSCR3 PNN PNO1 POC1A POLA1 POLD1 POLD3 POLE4 POLR1D POLR1F POLR1H POLR2D POLR2E POLR2F POLR2G POLR2H POLR2I POMP POP7 PPA1 PPIA PPIB PPID PPIG PPIH PPIL1 PPM1G PPP1CA PPP1CC PPP4C PPP5C PPP6C PRDX1 PRDX3 PRDX4 PRDX6 PRIM1 PRIM2 PRKACB PRMT1 PRPF19 PRPF38A PRPF40A PRPS1 PRR11 PRR5 PRRC2C PSIP1 PSMA3 PSMA4 PSMA5 PSMA6 PSMA7 PSMB1 PSMB2 PSMB3 PSMB4 PSMB7 PSMB8 PSMB9 PSMC1 PSMC3 PSMC4 PSMC5 PSMC6 PSMD1 PSMD11 PSMD12 PSMD13 PSMD14 PSMD2 PSMD3 PSMD6 PSMD7 PSMD8 PSME1 PSME2 PSMG4 PTBP1 PTCD3 PTMA PTP4A2 PTPMT1 PTPN18 PTPN2 PTPN7 PTPRCAP PTS PTTG1 PUF60 PVRIG QRICH1 R3HDM1 RAB27A RAC2 RACGAP1 RACK1 RAD21 RAD51 RAD51AP1 RAE1 RALBP1 RALY RAN RANBP1 RANGAP1 RAP1A RAP1B RAP1GDS1 RARS1 RASA3 RASGRP1 RASGRP2 RBBP7 RBBP8 RBL1 RBM14 RBM15 RBM3 RBM38 RBM42 RBM8A RCAN3 RCC2 RCSD1 REEP4 REX1BD REXO2 RFC1 RFC2 RFC3 RFC4 RFC5 RFK RHNO1 RHOH RNASEH2B RNASEH2C RNF7 RNMT RNPEP RNPS1 RORA RPA2 RPA3 RPIA RPL10A RPL14 RPL15 RPL17-C18orf32 RPL21 RPL22 RPL22L1 RPL23A RPL26L1 RPL27 RPL28 RPL29 RPL3 RPL31 RPL36A-HNRNPH2 RPL4 RPL5 RPL7 RPL7A RPL7L1 RPLP0 RPLP2 RPP21 RPS12 RPS13 RPS15 RPS15A RPS16 RPS17 RPS18 RPS2 RPS20 RPS21 RPS23 RPS25 RPS27A RPS27L RPS3 RPS3A RPS4X RPS5 RPS8 RPS9 RPSA RRAGA RRM1 RRM2 RSL1D1 RSL24D1 RSRC1 RTCB RTF1 RTRAF RUMY1 RUNX3 RWDD1 S100A10 S100A4 S100A6 S1PR1 SAE1 SAFB SAFB2 SAMHD1 SAP130 SAP18 SARS1 SASH3 SASS6 SATB1 SBK1 SEC11A SEC61B SEC61G SELENOF SELENOH SELENOW SEPHS1 SEPTIN1 SEPTIN6 SEPTIN7 SERBP1 SERPINB9 SF3A3 SF3B2 SF3B3 SF3B4 SF3B6 SFPQ SFXN1 SGO1 SGO2 SH3BGRL3 SHCBP1 SIGIRR SIT1 SIVA1 SKA2 SKIC8 SLC25A3 SLC25A5 SLC25A6 SLC35B1 SLC39A6 SLIRP SLTM SMAP1 SMARCA4 SMARCA5 SMARCB1 SMARCC1 SMARCE1 SMC1A SMC2 SMC3 SMC4 SMCHD1 SMDT1 SMS SNAPC2 SNF8 SNRNP200 SNRNP25 SNRNP40 SNRPA SNRPA1 SNRPB SNRPC SNRPD1 SNRPE SNRPF SNRPG SNRPN SNU13 SPC24 SPC25 SPCS3 SPDL1 SPNS1 SPOCK2 SPTAN1 SPTBN1 SRP14 SRP54 SRP72 SRPK1 SRRM1 SRRT SRSF1 SRSF10 SRSF2 SRSF3 SRSF4 SRSF6 SRSF7 SSB SSBP1 SSBP4 SSNA1 SSR4 SSRP1 STAG2 STIL STK26 STK4 STMN1 STOML2 STPG4 STRAP SUCLG1 SUCLG2 SUGT1 SUMO1 SUMO2 SUN2 SUPT16H SUPT4H1 SUZ12 SYNCRIP TACC3 TAF10 TAF11 TAF12 TAF15 TAF1D TAF9 TARS1 TBC1D10C TCEA1 TCERG1 TCF19 TCF7 TCOF1 TCP1 TDG TERF1 TES TEX30 TFAM TFDP1 TGIF2-RAB5IF THRAP3 THUMPD1 THYN1 TIMM23 TIMM50 TIMM8A TIMM8B TIPIN TIPRL TK1 TLE3 TLE5 TMA7 TMED4 TMED5 TMEM123 TMEM129 TMEM160 TMEM165 TMOD3 TMPO TMSB10 TMSB15B TMSB4X TMX1 TNFRSF4 TOMM20 TOMM70 TOP2A TOPBP1 TP53 TPI1 TPM3 TPM4 TPR TPRKB TPX2 TRAF3IP3 TRAF4 TRIB2 TRIM28 TRIOBP TRIP13 TSLIG3A TSN TSPAN5 TTK TUBA1B TUBA1C TUBA4A TUBB TUBB4B TUFM TXNDC17 TXNDC9 TXNL4A U2SURP UBA1 UBALD2 UBAP2L UBE2C UBE2D2 UBE2J2 UBE2M UBE2S UBE2T UBE2V1 UBL5 UCHL3 UCHL5 UFD1 UHRF1 UNC119 UNG UQCR10 UQCRC1 UQCRC2 UQCRFS1 UQCRQ USP1 USP16 USP5 UTP11 UXT VAPA VBP1 VCP VDAC1 VDAC2 VDAC3 VIM VPS36 VRK1 WDR1 WDR12 WDR18 WDR43 WDR5 WDR76 WDR77 WDR82 XPO1 XRCC2 XRN2 XTBD1 YBX1 YEATS4 YLPM1 YWHAB YWHAH YWHAQ YWHAZ ZAP70 ZBTB35 ZC3H15 ZC3HAV1 ZCCHC17 ZCCHC9 ZFP36L2 ZNF367 ZWILCH ZWINT
Column: ADVS-11-2403095-s017.xlsb-Cycling_T_cells_DEGs-gene

Genes (957): A2M AAK1 ABLIM1 ACKR3 ACTA2 ACTN1 ACTN4 ACTR10 ACTR6 ADAMTS12 ADAMTS13 ADAMTS3 ADAMTS7 ADAMTS9 ADAMTSL2 ADCY5 ADD1 ADGRA2 ADGRD1 ADGRL2 ADI1 ADM ADRA2B AFF4 AGPAT5 AGRN AGTR1 AIMP1 AKAP9 AKT3 ALDH3A2 AMOTL2 ANGPT2 ANGPTL4 ANGPTL6 ANKHD1 ANKRD10 ANKRD39 ANKRD50 ANO1 ANO6 ANTXR1 ANTXR2 ANXA5 ANXA6 AOPEP AP2A2 AP2B1 AP2M1 APBB2 APBB3 APLP2 APP ARAP2 ARHGAP1 ARHGAP24 ARHGAP29 ARHGAP42 ARHGAP5 ARHGAP6 ARID1B ARID5B ARL1 ARL5A ARMC10 ARMCX3 ARNT ART4 ASAH1 ASAP1 ASH1L ATF6 ATL2 ATP1A1 ATP1B1 ATP2A2 ATP2C1 ATP5IF1 ATP5ME ATP5PF ATP6AP2 ATRX ATXN10 AXL B4GALT1 BAG1 BAMBI BAZ2B BCAP29 BCAP31 BGN BMP1 BMP10 BMP5 BMPR1A BMPR2 BOD1L1 BPNT2 BRD3 BRD9 BTBD7 BTG3 BZW2 C12orf57 C1QTNF1 C1orf21 C2CD2 C5orf15 C5orf24 C7 CACNA2D1 CACYBP CADM1 CALCOCO2 CALCRL CALD1 CALM1 CALR CALU CAMTA2 CANX CAPN2 CAPNS1 CASP3 CAV2 CAVIN1 CAVIN3 CCDC80 CCL2 CCN1 CCNL2 CD151 CD2AP CD302 CD63 CD81 CD9 CD93 CDC42BPA CDC42BPB CDC42EP1 CDC42EP3 CDC42EP4 CDC42EP5 CDC50A CDH2 CDH7 CDK14 CDKN1C CERS2 CETN3 CFL2 CHCHD1 CHD3 CHD6 CHD9 CHID1 CHMP4B CHRNB1 CHST15 CIAO2B CISH CITED2 CKB CLEC14A CLIC4 CLSTN1 CLTB CMTM3 CNIH4 CNN3 CNOT6 CNP CNPY2 CNTFR CNTN4 COL14A1 COL18A1 COL1A2 COL21A1 COL3A1 COL4A2 COL4A5 COL5A1 COL5A2 COL6A1 COL6A3 COLEC10 COLEC11 COLGALT1 COPA COPB1 COPZ2 CORO1B COX6A1 COX7A1 COX7A2 COX7C CPED1 CPNE1 CPNE3 CREB3L1 CREB3L2 CRHR2 CRIM1 CRIP2 CRK CRTAP CSRP2 CTDSP1 CTDSP2 CTDSPL CTNNA1 CTNNA3 CTNNB1 CTNND1 CTSA CTSB CTSC CTSF CTSV CTTN CTTNBP2 CUX1 CXCL12 CXCL14 CYB5A CYBRD1 CYP1B1 CYP20A1 CYP7B1 CYTH2 DACT3 DAG1 DAPK1 DAPK2 DBN1 DCBLD2 DDAH2 DDOST DENND2B DEPTOR DES DGKE DHRS3 DLC1 DLK1 DMD DNAJB4 DNAJC10 DPP7 DPYSL2 DSEL DST DSTN DUSP6 DYNC1H1 DYNC1I2 DYNC1LI2 DYNLL1 DYNLRB1 DYNLT1 ECE1 ECM1 ECM2 EDNRA EDNRB EEA1 EFEMP2 EFR3A EGFL7 EGR1 EHD3 EIF4A2 EIF4EBP2 EIF4G2 EIF5B ELF2 ELK3 ELOB EMC10 EMC7 EMID1 EMILIN1 ENG ENPP2 ENTR1 ENY2 EPAS1 EPB41L2 EPC1 ERGIC2 ERLEC1 ERP29 ESAM ETS2 EVA1B EXT1 FAIM FAM114A1 FAM133B FAM171A1 FAM174B FAM180A FAM3C FAP FARP1 FBLN5 FBN1 FBXO21 FCGRT FER FERMT2 FGFR1 FGFR2 FHL1 FHL2 FIBP FKBP8 FKBP9 FLNA FN1 FNDC3A FNDC3B FOS FOSB FOXF1 FOXO3 FRMD3 FRZB FSTL1 GADD45A GADD45B GADD45G GALT GATA4 GATA6 GCC2 GDF2 GFPT1 GGCX GINM1 GJA4 GJC1 GLG1 GLP2R GM2A GNA12 GNAI1 GNAQ GNAS GOLGA4 GOLGA7 GOLIM4 GOLM2 GORASP2 GPAA1 GPBAR1 GPC3 GPM6B GPX8 GRK5 GTF2E2 GTF2I GUCY1A1 GUCY1A2 GUCY1B1 GUSB H2AJ HACD2 HACD3 HADHA HAND2 HAPLN3 HDAC7 HES1 HGF HHIP HMCN1 HOOK3 HOXB2 HPGD HPSE HS3ST3B1 HSBP1 HSD17B11 HSD17B4 HSP90B1 HSPA5 HSPB6 HSPG2 HTRA1 HYCC1 HYI HYPK IAH1 IARS1 ID3 IDUA IGF2BP2 IGFBP4 IGFBP7 IL13RA1 IL1R1 IL6ST ILK INMT IPO4 IRF1 IST1 ITFG1 ITGA1 ITGA9 ITGAV ITGB1 ITGB3 ITIH5 ITM2B ITM2C JAG1 KANK2 KCNAB3 KCNE4 KCNJ8 KCNS3 KDELR2 KDELR3 KDM5B KHDRBS3 KIAA1217 KIDINS220 KIF1B KIF5B KLF10 KLF9 KLHL24 KRT10 KRTCAP2 KTN1 LAMB1 LAMC1 LAP3 LAPTM4A LAPTM4B LATS2 LDB2 LEPROT LGALS1 LGALSL LHFPL6 LHX2 LIFR LIMA1 LIN7C LIX1L LMAN1 LMAN2 LMF2 LMNA LOX LOXL2 LPCAT4 LPP LRAT LRPAP1 LRRC32 LRRC8A LRRC8C LRRFIP2 LTBP1 LTBP4 LTC4S LUZP1 LXN MACF1 MAGT1 MANF MAP1LC3A MAP4K3 MAP4K4 MAP7D1 MAPK12 MARCKS MASP1 MASP2 MBTPS1 MCRIP1 MDK MESD MEX3D MFGE8 MFRP MGAT4B MGMT MGST3 MINK1 MMP11 MMP14 MMP2 MORF4L1 MORF4L2 MPDZ MPRIP MRPL17 MRPL27 MRPL33 MRPS18A MRPS21 MT-ATP6 MT-CO1 MT-CO2 MT-CO3 MT-CYB MT-ND1 MT-ND2 MT-ND3 MT-ND4 MT-ND4L MT-ND5 MT-ND6 MTARC2 MTCH1 MTREX MTSS2 MXRA8 MYDGF MYL12A MYL9 MYLIP MYLK MYO10 MYO1B MYO1C MYO1D NAA20 NBEA NBR1 NCK2 NCKAP1 NCSTN NDRG2 NDUFA1 NDUFA11 NDUFAB1 NDUFAF3 NDUFB10 NDUFB6 NDUFB9 NDUFC2 NDUFS4 NDUFS6 NDUFV2 NECTIN3 NEGR1 NEO1 NEURL1B NFE2L1 NFE2L2 NFIA NFIB NFIC NGFR NHERF2 NID1 NID2 NKTR NOL7 NOP10 NOTCH1 NOVA1 NPR3 NPTN NR1H4 NR2F1 NR2F2 NREP NRIP1 NRP1 NRXN1 NT5E NTN1 NUCKS1 NUFIP2 NUMA1 OAZ2 OGDH OLFML3 ORC5 OSMR P3H1 P3H2 P4HA1 P4HB PABPN1 PAG1 PALLD PALM2AKAP2 PAM PARVA PAWR PBX1 PCBD1 PCDH18 PCDHGA4 PCGF3 PCM1 PCMTD1 PCNP PCOLCE PCYOX1 PCYT1A PDE5A PDGFRA PDGFRB PDIA3 PDIA4 PDIA6 PDK4 PDLIM1 PDLIM5 PEAR1 PFN2 PGAP1 PGM5 PGRMC1 PHLDA2 PHLDB1 PHLDB2 PHTF2 PIGT PKDCC PKIG PLA2R1 PLCB1 PLIN1 PLK2 PLOD1 PLOD2 PLOD3 PLPP1 PLS3 PLTP PLVAP PLXND1 PMP22 PNISR PNKD POLDIP3 POLR2B PON2 POSTN PPIB PPIC PPP1CB PPP1R14A PPP1R14B PPP1R21 PPP2CB PPP2R1A PPP3CB PRDX4 PRELP PRKAR1A PRKAR2B PRKCSH PRMT1 PROS1 PRP4K PRSS23 PSMD8 PTGES PTH1R PTN PTOV1 PTPA PTPRG PTPRM PTPRS PTTG1IP PXDN QKI QPCT QSOX1 RAB11B RAB18 RAB1B RAB2A RAB40B RAB6A RABAC1 RABGAP1L RAI2 RALGPS2 RAMP1 RAMP2 RARRES1 RARRES2 RASD1 RASL11A RB1CC1 RBMS1 RBMS3 RBP1 RBPMS RCN2 RCOR1 RCSD1 RECK REEP3 RELN RGL2 RGS4 RGS5 RHEB RHOB RHOBTB1 RIPOR3 RND3 RNF38 ROBO1 ROBO2 ROCK2 ROMO1 RP9 RPL26L1 RPL39 RPN1 RPN2 RPS27L RRAS RRBP1 RRP15 RSBN1L RSPO3 RSU1 RTF1 RTN4 RUNX1T1 RXRA S100A11 SAMD4A SAMD5 SASH1 SBSPON SCAF8 SCAND1 SCARB2 SDF2 SDF4 SEC11A SEC13 SEC31A SEC62 SEC63 SECISBP2L SEL1L SELENOF SELENOM SELENOP SELENOS SELENOW SEMA3D SEMA4D SEMA6D SENP6 SEPTIN10 SEPTIN11 SEPTIN2 SEPTIN7 SEPTIN8 SEPTIN9 SERINC1 SERINC3 SERPINB6 SERPINB9 SERPINE2 SERPING1 SERPINH1 SETD5 SFMBT2 SFRP1 SGCE SHC1 SKP1 SLC12A6 SLC12A7 SLC39A7 SLC44A1 SLC44A2 SLK SMAD5 SMAP1 SMARCA1 SMARCA2 SMIM14 SMOC1 SMOC2 SMTN SNRNP70 SNX3 SNX9 SOCS1 SOCS3 SORBS1 SPAG9 SPARC SPATS2L SPCS2 SPIN1 SPINT2 SPON2 SPRED1 SPRY1 SPTAN1 SPTBN1 SRI SRP14 SRPRA SRPX SRSF4 SS18L2 SSR2 ST3GAL4 ST6GAL2 STAU1 STEAP4 STOM STRN3 STRN4 STT3B SUCLG2 SUMO1 SUPT20H SURF4 SVEP1 SVIL SYNE2 SYNPO2 SYPL1 TAGLN TANC1 TASOR TAX1BP3 TBCA TBXA2R TCF7L2 TEK TENT5A TFG TFPI TFPI2 TGFBR2 TGFBR3 THBS2 THOC7 TIA1 TIMP3 TJP1 TLE1 TLE5 TM2D1 TM2D2 TM9SF2 TM9SF3 TMA7 TMBIM1 TMED4 TMED7 TMEFF2 TMEM106B TMEM204 TMEM208 TMEM248 TMEM47 TMEM50A TMEM59 TMEM65 TMEM97 TMEM98 TMEM9B TMX4 TNFRSF1A TNFSF12 TNRC18 TNRC6A TNS1 TNS2 TNS3 TOMM7 TOP2B TOX3 TPK1 TPM1 TPM2 TPM4 TPP1 TRAPPC3 TRIB2 TRIM28 TRIM8 TRMT112 TSC22D1 TSKU TSPAN3 TSPAN4 TSPAN6 TSPAN9 TTC14 TTC3 TUBA1B TUBB4B TWSG1 TXNDC12 TXNDC5 TXNIP UACA UBAC1 UBC UBL5 UGDH UQCR10 USO1 USP47 VAMP5 VASN VCL VEGFC VEGFD VIM VIPR1 VPS25 VPS29 WASF3 WASHC4 WASL WDR45 WFDC1 WRNIP1 WSB1 YAP1 YIPF3 YIPF4 YWHAQ ZBTB38 ZCCHC14 ZCCHC24 ZCCHC8 ZEB2 ZFAND3 ZFP36 ZFP36L1 ZFPM2 ZMYND11 ZNF24 ZNF326 ZNF532 ZNF664
Column: ADVS-11-2403095-s017.xlsb-Mesenchymal_cells_DEGs-gene

Paper: PMC11321654 (part 3 of 9)
